Paper: PMC3051904 (part 1 of 2)
Source: Rummagene, which extracts columns of genes from supplementary tables. Genes are given as human symbols even where the study used another organism, and not in the table's order.

Column: 1752-0509-5-35-S2.XLS-Cancer_Associated_Genes-Additional_File_2_A_Boolean-based_systems_biology_approach_to_predict_novel_genes_associated_with_cancer_Application_to_colorectal_cancer
Caption: of the functional attributes with a few prototypic examples of representative genes. Additional File **2**  Additional file 2The list of cancer associated genes and publicly available datasets on functional attributes used in this study. The list includes cancer associated genes, kinases, transcription factors, secreted proteins, proteins that undergo post-translational modifications and genes with CpG island methylation  Click here for file
Genes (731): ZNF331 CEBPA MAP3K6 FAS PLS3 CNKSR2 MCC RRAS2 KDM5B PRIMA1 LZTS1 CDH1 GALNS PTEN JUP PKHD1 AFF4 SF3A1 CHIC2 HOXA11 MXI1 PCSK7 CASP10 GNAS COL11A1 SORBS1 BARD1 ITK PICALM AKT1 DBN1 ARHGEF4 ATIC MAP2K4 TGFBR2 TSHR NR4A3 SLC9A2 TFEB SUZ12 ALS2CL TNFRSF10B TAF2 FBXW7 GSN ACADM SLC67A1 CCND2 LRRC7 HLF PHB1 CCND3 MAP1B TFG SETD2 ARHGAP25 VAV3 CHL1 ADAMTS19 ETV4 MSH6 ARID1B KRAS TFRC MDM4 CLSTN3 BGN ABCB11 TLN1 NTRK3 ATP13A5 CREB3L2 ING1 EPG5 BAX COL1A1 HMGA2 GATA2 AKT2 MLLT10 SCARF2 FLI1 PIM1 CDH6 FGFR2 EP300 MMP15 FARP1 NCOA6 ENTREP3 EDA TIAM1 RAD54B TIMELESS ADAMTSL3 NUP133 DPAGT1 BAG6 SDHB SPTAN1 RHOH EFS BRCA2 SS18L1 RNF139 ACSL5 RET PALB2 HMGA1 GRB2 PIK3R1 TP53 MTCP1 MAP2K7 GOPC ADAM19 GRM1 MAML2 CSF3 RECQL4 NRAS LRBA PCDHA9 CHEK2 PLXNB1 EIF5 CSMD3 KNL1 P2RY14 ISLR CDX2 BOC FGFR1 CHCHD7 CTIF IRF4 KDR BRD4 SPEN BLM LIG3 ASXL1 SMTN XDH TCF12 TET2 ATP11A WT1 TCF7L1 KATNIP MLLT11 SPTBN2 SH3GL1 LCP1 TAL1 ITGA9 VEPH1 MAPK8IP2 KMT2A NUMA1 GOLGA5 SEMA4G DPYD CD74 HIVEP3 DTNB KAT6B PER2 ERCC3 MCF2L2 PRDM16 PPM1E LAMA1 JAK2 POT1 RBBP8 BCAR1 RFX2 MSN PRKD1 RPS10 MPLKIP WAS REL PROS1 SH3TC1 RIMS2 NONO CCNB1IP1 PRRX1 IGSF22 ARHGEF1 SMARCB1 STARD8 ABI1 SIGLEC7 ERF FUS PBX1 HOXA13 EWSR1 STK11 GRID1 CBLB RPN1 FLNC IRF1 TCEA1 EPHA4 SPAG6 PTPN12 AKAP6 ZNF318 TLL1 ARNT AURKA OLIG2 CNNM4 MACF1 TCL1A TGFBR1 THRAP3 BCL7A SMO RPGRIP1 FLCN FGFR3 CYP2A6 DDX10 DDIT3 UHRF2 TFE3 MLF1 HAS2 ZNF521 FLNA PTPRJ NPM1 RHOD CD248 AKAP9 PRF1 CANT1 DDB2 LGR6 COX6C CBFA2T3 HERPUD1 CLCN3 RANBP2 MUTYH FGFR4 RPS6KA3 PPARG RALGDS PTPRU COL7A1 DICER1 CBLC RAP1GDS1 AKAP12 EHBP1 CDK6 MC1R MAPKBP1 IL1RN DPP10 MUC1 SULF2 FHIT SUFU ELN KAT6A KIT TRIM24 MYCN PML GPHN ARHGEF12 FIP1L1 PLB1 NCKIPSD GAS7 HOXA9 TNFRSF9 ARHGAP26 SP110 ATRN CYLD CIITA LHX4 ELF4 SMARCA4 NAV3 PTPRD GGA1 ABCB8 SETBP1 RNF213 FLT4 TCOF1 BCL9 PLEKHA8 MLLT6 CSPP1 NCOA1 PDCD11 GAB1 SORL1 PRKAR1A AFF3 GPC3 MCM3AP ATN1 PTPRC EIF4E HDLBP LMO7 CLTC EPHB6 SRSF6 LHFPL6 ABCA3 SET PALLD RAPH1 FLNB NSD3 FOXP1 MYC TERF1 DLC1 TPM4 TGM3 ASPSCR1 FANCF ZNF384 FCGR2B BUB1B NOS3 LRP2 PLCG2 SLC45A3 PRP4K MICAL1 KIF14 EPHB2 VHL CAD HIP1 PIK3R4 MDM2 CDKN1A ELK4 SFPQ NET1 EXT2 ELL CNTN3 KLF5 PTPRS IKZF1 GLI3 RUNX1T1 BCL3 IL6ST IL21R ABCB10 DCHS1 LMO2 CCND1 MYB EPS15 KCNQ5 CRTC3 DSCAML1 BCL2 PCDHB15 WRN BCORL1 MAP2K1 TTLL3 CARS1 FREM1 ACSL6 RASAL2 FANCE MINPP1 SDHD BMPR1A PAX8 ZFYVE26 THBS3 SYK PCM1 BMP1 CDH10 LCK HNRNPA2B1 HOXD4 NUP214 ZNF569 HOXA3 EHMT1 HOXD11 SCNN1B POU2AF1 HOOK1 PMS1 TFPT GALNT5 TAF15 MYO1G KMT2C TBX1 PLCB1 LPP SLC29A1 RGL1 SMAD2 ATP8B1 ERBB2 HOOK3 MYH11 BCL11B OR51E1 FASLG FN1 SOCS1 GNAQ BCL11A CPS1 ERCC6 NEXMIF LRP1 LIFR COL3A1 TNFRSF17 TRIM36 CHN1 CTNND2 MLLT1 MLH3 NRCAM GSTP1 ABL2 OSBP CDKN2A ZFP64 LAMB3 IL7R CDC73 ACIN1 IRS2 PIK3CA NF2 MALT1 ACSL3 STAB1 MMP11 MAF ADAM12 TAX1BP1 MRE11 DVL3 ACVR1B TACC2 RIF1 ABCA1 EPHA7 ERG ITGAE IDH2 PRCC MYCL APC TPR PCDH11X CDK2 NOTCH1 ETV6 PLAG1 FIGN BRAF TRIOBP TMPRSS15 PER1 ATP13A1 RNF6 PIK3CB RB1CC1 NID2 AFF1 COL4A6 HAPLN1 FANCG PSIP1 NOTCH2 EGFR EPHA3 TRIM33 TESK1 TEK ABCB6 CCNE1 SYNE2 NIN FNDC3B DNASE1L3 RAD51B KLF6 BUB1 OBSCN CNTN4 TPM3 PDGFRL ERCC5 GPNMB RAF1 FBN2 OSBPL11 NUP210 VSTM4 TNN TSC2 DDX5 FANCC ATF1 COL1A2 MAFB FANCD2 ROBO1 RBM15 SRC DAZAP1 BRD3 TSC1 IRS4 FCRL4 GOLGB1 MEN1 IGFBP3 EML4 RB1 CNTN1 TAF1 PKNOX1 CTNNB1 ATM AFDN XPA TMPRSS3 EIF4A2 EXT1 ETS1 NSD2 TOP1 FANCA CCDC6 SLC22A15 EN1 TCTA SEPHS2 LASP1 PHIP PAFAH1B2 TERT ALK TRIP11 TCF7L2 NUP98 KTN1 GMPS KEAP1 NHS ODC1 TSG101 ARL11 BIRC3 PDGFRB TLR9 ETV1 SMAD4 PLA2G2A PRPS1 ETV5 KPNA5 MLLT3 CREB1 MYO5C SERPINB1 SS18 TNFRSF25 FNBP1 DDX6 GSE1 PPP2R1B CDON HRAS MRTFA CDH11 TTL CPAMD8 FH LYL1 LRRFIP1 TMEM123 USP6 NRG1 WWOX RPS6KA2 AR KLK2 SYNPO BCL6 SMAD3 TLR2 HOXD13 HDAC4 ADAMTS18 GGA3 JAK3 NR3C2 PPP2CB EVL ZBTB3 IGSF9 PTPN14 MMP2 IDH1 PHC1 TMPRSS2 SIX4 UQCRC2 BRIP1 MYH9 CD109 SYNE1 TCF3 SZT2 OGG1 NBN TERF2 CREBBP PDGFRA RNASEL MTMR3 SBNO1 RASGRF2 MSI2 CBL CSF1 NF1 SRSF3 FHOD1 EREG XRCC3 RAD54L G3BP2 MN1 MAD1L1 SDHC C1QB LIG1 NACA ERCC4 AXIN2 ROS1 ELAC2 RARA NFKB2 PLCG1 PDE4DIP PLD2 PTPN11 MSH2 TRIM27 F8 ECT2 PDGFB ITGB3 DEK MITF ASL FSTL3 ITGB2 CDK4 CIC RANBP17 BCR EDRF1 TG RUNX1 RAD51 GRIN2D MAP2 EGFL6 BTG1 LAMA4 BCL10 MAGEE1 KIAA1549 RPL22 MSR1 RABEP1 CD2 ABL1 NFATC1 NSD1 MET AMFR BRCA1 ARFGAP3 N4BP2 ARFGEF2 PRRC2A MLH1 CEP43 JAZF1 EIF4G1 NCOA4 NCOA2 IL1B LAMA2 RPS6KA1 CBFB DMD ARHGEF10 INHBE LAMC1 XPC

Column: 1752-0509-5-35-S2.XLS-Dataset-Additional_File_2_A_systems_biology_approach_to_predict_novel_genes_associated_with_cancer_Application_to_colorectal_cancer
Genes (487): HIPK3 ADCK5 PRKCB TEK TGFBR1 FRK NTRK3 MAPKAPK5 KSR1 TAF1L PRKD2 CLK1 AKT1 MAPK9 CSNK1A1 PRKCA IKBKB PDK1 MAP3K14 MARK1 EIF2AK2 BLK EPHB3 TSSK3 CSNK1G2 CHEK1 GRK3 PDK3 CDK3 MAK TAOK3 AMHR2 TRIB2 BMX MAP3K12 MELK IKBKE JAK3 PASK TGFBR2 MAP3K11 NEK10 MARK2 MAPK7 PRKCE CAMK1G BUB1B EIF2AK3 STK32C LYN AURKA ITK MINK1 ADCK2 MAP4K1 MAPK8 STK32B DYRK1A NPR1 CDKL1 SRPK3 RPS6KB2 UHMK1 PIK3R4 PKN1 TTBK2 TNIK LIMK1 STK26 MTOR BMPR2 DDR2 PRKAA1 RNASEL TEC FASTK EPHA2 AAK1 STK31 CAMK4 MKNK2 CDC42BPG DAPK2 MARK3 TWF1 DYRK1B TRIO TLK2 MYLK ERN2 BMP2K CAMK1 FYN LTK STK16 STK32A CLK2 STRADB CAMK2A MAP3K10 PNCK SGK2 ACVR1 PBK GUCY2D PDPK1 SIK2 FGFR3 CSF1R CDC42BPB PKMYT1 FGFR1 SGK1 ACVRL1 SPEG NUAK2 PDGFRB STK38L PRKG2 KDR PAK6 BMPR1B PRKACG PSKH1 LATS1 TRIM33 NEK8 MAP3K9 STK10 BRD4 MAP3K20 CAMKK2 BRSK1 STK24 SYK CSNK1G1 MAST3 WNK2 CSNK1G3 IRAK4 ULK4 EPHB1 STK17B PLK4 EIF2AK4 RPS6KA5 SRC DYRK2 TBCK BRDT WNK3 CSK MAPK4 TESK1 WNK1 ERN1 KIT AKT2 RIPK2 TWF2 TRPM6 SIK3 PIM3 PLK3 CDKL3 PAK5 MAP2K1 MET GRK5 CDKL5 EPHA6 ROR1 NEK2 TAOK1 MAP4K2 TRPM7 MAPKAPK2 IRAK2 CSNK2A2 OSR1 BRSK2 MAP3K6 SGK3 MAPK1 PKN2 CDK8 GUCY2C ALPK2 CDK14 EPHA7 COQ8B MAPK3 BRAF NEK11 STK25 CDKL4 TYK2 EGFR MAP4K4 TRRAP FGR MAP3K21 PRKD3 EPHA4 MYLK4 TTN NPR2 MAP3K3 RET MAPK11 MAP2K7 MAP2K3 SMG1 PAK3 EPHB4 LMTK2 AXL STYK1 NRK FGFR2 SCYL2 MYO3A MAPKAPK3 PRKACA RIPK4 RPS6KA3 PINK1 EPHB6 ACVR2B DYRK3 CDK4 RPS6KA1 RIPK3 LMTK1 CDK5 BRD3 PRKCI INSRR PLK1 RPS6KA4 CLK4 PRKCD MAPK10 TTBK1 PRKDC MKNK1 FLT3 SBK1 PTK6 LCK DMPK TRIM24 AURKC RIOK3 ACVR1C SRPK1 HIPK4 PTK2 RIPK1 NEK9 NEK6 PDGFRA GAK MAP2K5 CDC7 PDK2 ACVR1B PRKCG RPS6KA2 EEF2K ERBB2 TEX14 ROR2 EIF2AK1 PRKX MASTL HSPB8 GRK2 NTRK1 ATR MAP2K2 IGF1R MUSK PHKG2 ROS1 MAP3K5 CDK18 OBSCN PAK4 COQ8A FLT1 PSKH2 AKT3 MAPK13 ABL1 MAPK6 JAK2 PLK2 BRD2 JAK1 SRPK2 CDC42BPA CDK10 WEE1 PRP4K DYRK4 PRKACB CHUK PAK1 ULK3 PRKCQ SCYL1 CAMK2G ARAF GRK6 TNK1 MERTK AURKB HUNK DCLK3 MAST4 MAP2K4 PTK7 IRAK1 ACVR2A ADCK1 BUB1 CSNK1E RIOK1 STK17A NEK3 EPHB2 CHEK2 HIPK1 BTK IRAK3 MYO3B PRKCH PTK2B NEK4 NUAK1 RPS6KL1 TTK STK39 SCYL3 WNK4 MAP3K2 TESK2 PDK4 RAF1 EPHA3 ANKK1 ROCK1 NRBP1 MAP3K4 NRBP2 CDK16 DAPK3 BCR GRK4 GSK3A FES CDK7 MAP3K1 PHKG1 CIT FER NLK TRIB1 LIMK2 MAP4K3 WHR1 MAPK12 TYRO3 RPS6KB1 MAP3K8 VRK3 FLT4 DDR1 SNRK ULK2 EPHA10 TAF1 CAMK2D MLKL HASPIN TBK1 CDKL2 STK40 MAP4K5 CDK17 TSSK6 LMTK3 CAMK2B TLK1 ERBB4 CDK12 DCLK1 CILK1 SRMS GSK3B CSNK2A1 MST1R CDK15 ALPK3 TRIB3 STK4 CDK20 PIM2 TP53RK PRKG1 STK38 TNK2 CAMK1D MAP3K7 TRIM28 RPS6KA6 LRRK2 MOS HIPK2 VRK2 DCLK2 NEK7 STK36 PIM1 MAST1 EPHA5 ROCK2 STK3 EPHA1 PRKCZ INSR HCK MAP2K6 CDK2 ULK1 MARK4 PRKAA2 PRKD1 MAST2 CAMKK1 RPS6KC1 TSSK2 STK33 EPHA8 ALK TXK CDK13 MYLK2 VRK1 PAK2 CDK11B GRK1 NEK1 BMPR1A CDK6 PXK YES1 ERBB3 SLK RIOK2 MAP3K13 MAPK15 RYK STK11 STK35 LATS2 ABL2 ATM KSR2 BCKDK FGFR4 DAPK1 CLK3 NTRK2 ZAP70 CDK9 TSSK4 NEK5 GUCY2F ILK CSNK1D TIE1 DSTYK CASK MAPK14 MATK

Column: 1752-0509-5-35-S2.XLS-Dataset-Unnamed_1
Genes (1663): FOXC1 ZNF142 SP3 MYOD1 SMARCD3 ZNF473 FOXP3 ZNF585B IRF3 ELOA2 ZBTB26 OVGP1 MMS19 TBX19 TAF10 SAP30 ZNF91 SEBOX ETV7 ARNT ELF1 ZNF586 ZNF230 ZFHX3 DPF3 ZKSCAN3 DUX3 DDX20 IRF2 POU3F4 ZSCAN4 ZSCAN12 AFF3 ZSCAN9 DDX17 ZNF436 YEATS4 PRDM2 TGIF2LY ATF7IP ZNF319 VSX2 HIF3A FUBP3 ELL2 KDM6B ZNF354C CDCA7 AFF4 ST18 CRX ZNF524 TRRAP GSX2 MN1 SP8 HOXA3 EYA2 DPF1 NFKB2 TBX3 RAC1 MED21 ZMYND11 OLIG1 JADE3 ZNF148 IRF4 PRMT5 RNF2 EBF1 PCGF5 BDP1 ZNF30 ZNF195 BRF2 CXXC1 ATF1 TCF20 MAML2 LHX1 SMAD6 SP140 ZBTB17 SAP130 PYGO2 ATOH1 ZFP64 FOXN3 FOXA1 LZTS1 ZNF304 BGLAP ZNF335 FOXD3 NFATC1 TRIP11 TTF2 GTF2H3 MAGEA11 MSL3 GLI4 SNAI3 SNAPC1 BCL6 PIAS2 TADA3 NEUROD4 ADNP POU3F3 ETV4 NCOR1 RBL1 TFB1M TFAP4 CCNT1 RUNX1 MEOX1 SNAPC4 TULP3 TCEAL1 STAT3 PHF12 NFATC3 TCF7L2 HOXB9 FOXD4L1 HSFX1 ETS1 ZNF189 NKX3-2 ZHX3 ZNF496 ZNF217 TAF9 LBX1 ZNF570 NEUROG3 ZNHIT3 TAF2 TAL1 LMX1B ZNF558 PRMT1 SLC30A9 ALX3 KLF15 FOXE3 TSC22D1 MAF FOXB2 ZNF875 DACH2 HOXA10 ARID5A TCF7L1 ZHX1 ZNF547 IRF7 PBX4 MESP2 CRSP5 ZNF44 LMO1 KLF16 GTF2IRD1 HELLS SATB2 CREBL2 CHD8 NRF1 POU4F1 CREB3L1 SMARCAL1 MTF2 SNAPC5 ARID4B TBX6 FOXG1 GBX1 SETD1B NFE2L1 BRF1 GLI2 PLAGL2 ZNF555 SKI ZNF559 ZNF282 TCF19 EYA1 DMRT1 TFAP2B MED11 CFAP20 ELL ZNF343 ZNF184 FOSB NCOR2 ZBTB7B PHF13 TFAP2E ZBTB32 HDAC1 KAT7 OSR1 ZNF200 ZBTB48 KDM5C CITED4 ISL2 FLI1 SOX9 ZNF408 ZNF589 PHF2 ZNF24 YBX3 HOXB2 PARP1 CBFA2T3 NKX2-5 CTCF ASXL1 TTF1 HOXD10 MEF2D THRA PRDM4 TAF11 HSFY2 PCGF2 ZNF84 NR0B1 GFI1B DRAP1 MTA2 HIF1A HTATIP2 ZNF516 FIZ1 ZNF281 ATF7IP2 LHX4 HNF4A RING1 JUN BTF3 MGA NFE2L3 ZNF248 DHX9 ZNF585A CRTC1 GATA1 TBP ZNF439 ZNF177 ZNF584 ZSCAN10 JDP2 OTX2 TBX1 RB1 RELA ZNF675 POU2F1 GSC2 PBXIP1 EHF ING4 IRX1 RXRB HOXA2 LMX1A HOXD4 POU1F1 HNF1A GATA3 ZNF699 MSL2 GABPB2 UBN1 MAML1 KLF3 NR6A1 HHEX LCOR KAT5 TP63 SRCAP GRHL3 CCDC59 MYF5 PDX1 NFXL1 ANKRD30A HDAC6 ING3 MESP1 PHOX2A PAX2 NCOA5 ELF3 TSG101 LMO3 ZNF627 ZNF571 FUS CREB3L4 KLF2 NR3C2 EP300 BCL9 SARNP PHTF2 SMAD5 ASXL2 LHX5 BHLHE40 ETV5 ZNF488 NPAS3 BHLHE23 LHX3 ZNF445 FOS PMF1 MYCN PITX3 GTF2A1 HOXB6 CDCA7L KMT5A PAX9 ZNF554 VPS72 BHLHE41 ZSCAN32 CREBZF KDM6A KCNIP1 ZBTB6 ZNF76 TFAP2A PER3 ZNF32 KMT2A ETV3 MED7 NR2F6 SCMH1 VEZF1 POU2AF1 HIC1 TEAD2 ZNF202 REL BCL11A NCOA2 CARM1 CREBBP PHC2 BCLAF1 ZNF45 HOXC8 SAP18 SNAPC2 THAP1 GMEB2 KDM3B IRX5 CCND1 PRDM12 SUB1 SNIP1 SP2 CDX2 TLE6 CERS4 SOX30 NOBOX GBX2 RARG NR1I2 YAP1 SMARCD2 TBC1D2B PKNOX2 AFF1 SP6 PAWR DMRTA2 GATAD2A ZNF211 PUF60 ZNF138 MED4 ZNF256 SIN3B TLE3 TP53 BTAF1 NPAS4 TEAD4 PTF1A MEF2A EPC1 CTBP2 ZNF253 KDM2A DR1 NOCT LBX2 GTF2H1 IRF9 MIXL1 TRIM33 TEAD3 ZNF20 RFX6 LHX2 EHMT2 GPS2 SALL1 AIRE TCF7 ZNF141 KLF8 ZSCAN2 SIN3A TAF1A ECD DMRT3 PHF19 ZDHHC7 ZNF568 CHD9 BUD31 NIF3L1 ZNF490 ZNF135 ASXL3 KLHL29 TAF4 FOXN4 TARDBP KLF6 EGR3 PCGF3 TAF13 NKRF ABL1 EGR1 TFEB HSF2 SOX5 GTF2F2 SLC2A4RG RBBP4 RBPJL SIX6 GATAD1 HOXA6 ZNF100 TAF6L PHOX2B MBTPS1 NR2F2 UIMC1 ZSCAN5A GMEB1 HLTF KLF7 ZNF235 HOXC6 APBB3 ZNF277 HMBOX1 HOXB4 ZNF33B ELK1 SNAPC3 GTF2F1 HELZ2 JMJD1C INO80 HEY2 FOXI1 NPAS1 ZDHHC5 SMARCC2 PITX1 NKX3-1 SOX11 AHCTF1 NANOG SSBP3 IKZF1 PREB RXRG ZNF155 KLF13 MED9 ZNF140 ZNF197 SMAD3 EPAS1 ZNF592 TCEAL6 PGR ZNF283 FOXB1 ZBTB14 PTRH2 PIAS1 CERS2 ZNF157 MAML3 HOXB1 ZNF583 CDK8 FOXP4 AATF AFF2 CIITA LYL1 CREB3 MITF MED1 WWTR1 HDAC2 SUPT7L ZNF510 ZBTB16 NR1D1 RBM39 NKX6-3 HSF4 HOXD8 GSC ZEB1 OSGIN2 NKX6-1 MED12 ZNF92 GFI1 RFXANK TAF6 UNCX HEYL ELK3 CBFB CEBPZ CRY1 ZDHHC6 ELF2 ZNF215 MEIS2 TFE3 MLX HMX1 SPI1 ZEB2 BACH2 GTF3C1 KMT2E BCL6B NKX2-6 MTERF1 RORA ZNF75A XBP1 ZNF225 ZNF117 SMAD7 DMAP1 ZNF331 EOMES ZNF107 DBP PAX6 ZBTB33 EN1 MAFB ZNF514 ISX TFDP2 DAXX BRPF3 STAT4 MED28 MRTFA E2F3 MED26 TLX2 TBR1 SOX8 CTNNB1 FOXJ3 ZNF451 CUX2 HDX COPS5 SKOR1 CBX4 SNAI1 ASH1L HOXC12 E2F1 ZNF75D DEDD MYBBP1A PROX1 ZDHHC15 POU6F2 SUPT20H ZNF799 NR4A1 CBX3 ZNF124 CAMTA1 ITGB3BP SMARCA1 TLE2 PCGF1 SOX15 TCF15 MED19 CDK7 ZNF566 ZNF280A DEDD2 TFEC GATA5 HOXC5 CBX5 CIAO1 IRF6 ZNF136 SNW1 ZNF333 RORC OVOL1 SOX7 TADA1 NHLH2 PBX3 GTF3C3 ZNF443 MYF6 ZNF268 ZNF655 ZNF441 ZNF395 MAX POU3F1 MYNN ZNF521 ARID4A HSF5 MED24 ZNF700 SOX21 HIVEP2 RORB TCEAL4 MEOX2 HIVEP1 CAMTA2 MED31 RFX4 WDR82 TAF3 ERCC3 HES3 ATF6B PPARD ZKSCAN4 PATZ1 ZNF430 NR4A3 ISL1 DOT1L POU3F2 TLE5 ZNF519 RIPPLY1 ONECUT1 SREBF2 MED8 PHF21A RCOR2 ZNF205 MED13 KLF11 TCF25 ESR2 NKX2-4 SRY NFYC RFX1 TULP4 HES6 GTF2H4 MAFA ATN1 LMO4 FBXO11 ELOA TLE1 ZNF34 NAB2 TP73 VBP1 ELOC ZFPM1 RBPJ KCNIP2 GTF2E2 PYGO1 SMAD4 TBX20 NFX1 ZNF354B ACTR8 ZNF626 YAF2 BARHL1 ESRRG NSD2 CNOT2 NR5A1 HOXD1 BATF3 BMAL2 VGLL1 ZNF19 TCEA2 MYT1 PAX3 MSX1 CALR HMGA1 TCERG1 MEAF6 RAX MSX2 HINFP ZNF544 YBX1 ZNF180 DMRTC1 SCML4 TBX15 RBM4 AHR ZNF254 MED23 THRB PRRX2 ZIM2 MED30 RARA SMARCC1 ZBTB7A HOXC4 SPZ1 SALL2 RREB1 NEUROD2 PHTF1 GATA2 MYEF2 MYOCD TAF5 GMNN TBPL1 CTBP1 SERTAD1 KDM4C SPEN EDF1 RFX5 EN2 TGIF2 PAXIP1 ID1 HOXC10 ZSCAN22 SNAI2 ZNF551 KLF9 BRMS1 TRIM66 HNF1B TRIM16 ZNF174 GTF2I JAZF1 DMBX1 ZNF133 ZSCAN21 SMARCE1 TBPL2 TFPT NFIC SCML2 ZNF35 HOXD11 ZNF350 PRDM5 SIX2 GTF2H2 HOXC11 PLAG1 BCL11B PER1 HOXA1 TEAD1 ARHGAP35 ZNF2 RLF RIPPLY2 HOXB13 SUV39H1 RUNX2 CLOCK ZNF226 ZNF70 TAF9B BAZ1B EBF3 TCF4 E4F1 ONECUT2 LHX9 HBP1 AKNA FOXJ2 SOX17 HSF2BP ZNF222 DDX21 IRF8 DEK MEN1 FOXD4 CDCA4 FOXF1 MLLT1 ESX1 PURA TCEAL5 ZNF557 FOXA3 ZNF18 ZNF112 ZNF132 BLZF1 HESX1 HDAC5 ARID2 POU4F3 ZNF462 KDM1A USF2 ZNF165 TSC22D4 PHC1 PML TAF1C ASCL1 ILF3 LCORL DDX54 ZNF257 ZNF74 RHOXF1 ZNF287 TAF8 NR2E1 KLF4 AR SUV39H2 TSHZ3 ING5 MYBL1 IRX3 ZNF146 ZNF444 TBX2 ZNF79 NR1I4 TCEA1 TWIST1 TAF7L FHL2 ZFP82 ZIC3 FOXD1 GLIS2 ZNF227 PNRC2 L3MBTL3 HOXD9 ATF6 KLF14 ERF MED12L TFB2M POU6F1 KDM7A MEIS3 LDB1 STAT2 SOX10 CRTC2 BCL3 OLIG2 EED NFYA NFATC2 ZNF708 L3MBTL2 ZNF483 SSBP1 TOX ABT1 ZNF239 ZDHHC16 ZMYM2 DLX6 NCOA4 HMG20B ZNF431 CSNK2B SHOX PRAME ERV3-1 TSC22D3 ETV6 JADE1 ZNF275 WDR5 MBD1 BMAL1 JMY VGLL2 TBXT BRD8 ALX4 EVX1 DEAF1 MLXIPL ZFY PRMT2 ATF3 NR1H3 TFCP2L1 DUX1 CREM EBF2 NFE2L2 TCFL5 ZBTB22 MDFI SIM2 ZNF394 ZNF347 INO80B PHF7 RYBP UBP1 ZNF83 ZKSCAN1 CALCOCO1 ZFP36L2 NR0B2 MCRS1 BANP GRHL1 FOXN2 SHOX2 HMX3 HELT SOX18 ZNF169 PPP1R13B ZNF213 PRDM7 SP4 DUX4 PPARG TCF21 TFAP2C ZNF101 PRRX1 HOXD13 RBBP7 RARB ERCC2 NFATC4 SP100 SCML1 NKX2-3 PBRM1 ZNF324 KMT2C RXRA HIF1AN NFYB ZRANB2 DMRTB1 SOX4 ARID5B NFIL3 TEF SMARCD1 TBX5 MSL1 ESRRB HSBP1 ARX ZNF366 DMTF1 GTF2B SUDS3 OTX1 ZNF143 GATA6 DLX5 ZNF263 DMRT2 ACTR5 HOXB5 ZNF90 PAX7 MNT ZFP28 CSNK2A1 FUBP1 ZFP36L1 HIVEP3 CEBPD PHF1 CCNK PRDM1 ZIC5 NR3C1 PRDM9 NHLH1 CIC CNOT1 MTA3 KHDRBS1 TBX21 POU2F3 SAP30BP GLI3 GABPA HSF1 TRERF1 BARX1 SFMBT1 ZNF296 MAFF PQBP1 CTCFL CBX1 CUX1 EWSR1 STAT5B HOMEZ ASH2L HAND1 SP110 HDAC3 SMARCB1 PCBD1 BRMS1L FOXD2 HES1 SIX3 IRF5 ZNF81 FOXO3 NR1D2 PPARGC1B ZNF587 DMRTA1 KAT8 ZKSCAN8 SOX2 ZNF423 RBBP5 ERG IKZF2 TGIF2LX E2F5 IKZF3 BBX NEUROG1 ZNF134 FOXL1 NR1I3 PBX1 RUVBL1 CRTC3 PPARA ZNF292 NR1H4 SOX6 ZNF8 ZSCAN31 PAX5 ZNF175 UTF1 ZNF280B MED14 DBX2 MTERF2 HOXA9 PPP1R13L NKX1-1 EZH1 DLX1 ZNF266 MED27 RFX2 FHL3 MBD2 HCFC2 JUND ETV2 ZNF300 CEBPA NSD1 ZNF154 HCLS1 ACTL6A FOXE1 STON1-GTF2A1L SKP1 TLX1 LRRFIP1 ZNF71 BPTF RBL2 TRIP4 ESR1 PHC3 NFIB L3MBTL1 ZNF223 ZSCAN26 FOXP2 HES5 SMAD2 ZNF221 LHX8 OTP BNC1 EGR4 NKX1-2 SPIC ZNF556 ZNF582 MTA1 E2F7 KLF1 BAZ2A POU2F2 ZIC1 MAZ KDM5B TAL2 SMAD9 WDR77 KLF10 CERS5 NKX2-2 TLX3 PELP1 E2F4 GTF2A2 DUX5 TAF1B ZBTB1 CEBPE CREB1 FOXA2 PRMT6 HMX2 ONECUT3 SIX5 CHD4 HES7 NKX2-1 ARNT2 PDS5B SMARCA5 TP53BP2 ZNF85 TAF12 MAFK TRIM25 GZF1 FOXJ1 NRL MORF4L2 HES2 BRPF1 ZNF41 MEF2C CBX8 ZNF593 ZNF471 ARID1A ZNF433 SMARCA4 ETV1 HMGA2 AEBP1 SCRT1 ALYREF NR1H2 MRGBP VDR ZFPM2 HMGB3 MED16 STAT1 NR2C1 NMI NFAT5 SALL4 ZIC4 MED18 GLI1 MORF4L1 MED15 MECP2 ASCL2 CERS3 LDB2 VENTX HOXD3 HOXC13 KCNIP4 HMG20A NR2C2 MYCL ZBTB3 ESRRA TRIP13 ING2 ZNF207 SP1 MEIS1 ATF7 DMRTC2 DDX5 ZNF77 SSBP2 FOXL2 GTF3A ZNF550 SETD7 ZNF479 NEUROD1 ATF4 MYOG TBX22 UHRF1 ZKSCAN5 NAB1 TBL1XR1 PRDM10 ILF2 MAFG CNOT4 TADA2A TWIST2 ZNF37A JUNB PIAS3 TCEA3 BRCA1 HMGXB4 SOHLH1 ZFHX4 GTF3C2 EMX2 BARHL2 TAF1 CBX6 BATF RUNX1T1 UBTF NR5A2 SUPT3H ZBTB35 E2F2 USF1 SRA1 ZNF418 CDX4 RAX2 HOXB3 ZNF224 NRIP2 GLIS3 FOXQ1 ZNF264 PAX8 FLII RNF14 PRDM15 GSX1 MYBL2 ZNF398 VAX1 ZNF341 ZNF540 PHF10 NFRKB REST FOXC2 LZTFL1 ARGFX ZNF426 MYB MED17 CNOT3 FOXD4L4 PAX4 BACH1 MED10 KDM4A IRX4 TBX10 ZNF534 COPS2 TCF23 IRF1 SOX14 ZNF214 DACH1 TCF12 ZNF384 NRIP1 CEBPB MZF1 TBX4 CDX1 SALL3 TCEAL3 ESF1 MNX1 JADE2 ZNF236 MEF2B MTF1 PITX2 FOXP1 NR4A2 TFAM PPRC1 ZNF546 HOXA7 ZNF397 LEF1 EMX1 ZDHHC3 ID2 NFKB1 LHX6 SOHLH2 NFIA SMYD1 SMARCAD1 ZBTB20 RBM14 SP5 HMGB1 IRX2 TCEAL8 STAT6 TFDP3 ZNF286A SMAD1 NFE2 CNOT6 NRBF2 NFIX ZNF410 DLX4 SETD1A EHMT1 CDK9 ZKSCAN7 SOX1 HR KCNIP3 HOXC9 ZNF564 YY1 NCOA1 MECOM FEV PBX2 CCNT2 UBE3A NCOA3 NCOA7 SIX4 RFXAP RELB CBFA2T2 BATF2 HES4 HMGB4 ZNF10 ZNF317 ZNF345 DRGX OLIG3 GTF3C5 BHLHE22 TRPS1 ZNF219 DDIT3 GLIS1 PRDM14 CBX7 ID3 SIX1 POU5F1 TRIM32 CRY2 MED6 ZNF208 ZNF302 MED25 BHLHA15 MBD3 MYC EVX2 SPIB DCP1A ZNF565 ZBTB18 ZNF440 MED13L BARX2 HOXA11 SCX SIM1 ZNF407 BRD1 ZNF80 ATF2 TGFB1I1 RRN3 RCOR1 GRHL2 ZFP37 ATXN7 FOSL1 FOXS1 KDM5D VAX2 GTF3C4 BCL9L TFAP2D ZNF354A EP400 ZBTB24 SOX13 TBL1X HOXA13 TAF4B STRAP IKZF4 GATA4 TAF15 NEUROG2 STAT5A SUZ12 ZBTB2 HOXB7 DBX1 TCEAL2 NCOA6 HIC2 DPF2 BAZ2B RNF31 ZIC2 GATAD2B ELK4 HOXB8 PROP1 FOSL2 ZNF461 NKX6-2 ZBTB21 IKZF5 PER2 HMGB2 TCF24 MSC ING1 ZNF3 ZNF396 NEUROD6 SREBF1 RUNX3 HOXD12 TMF1 TFDP1 ZNF12 GCM1 BCOR ZHX2 HSFX2 TFCP2 FOXH1 SATB1 HSFY1 SP7 ZFX CEBPG ARID1B TCEAL7 NKX2-8 CNOT7 MYT1L BSX MRTFB SOX3 TCF3 ZFP30 NR2E3 ZNF577 OVOL2 BMI1 WT1 HCFC1 PRDM16 SOX12 PCGF6 CHD3 SPDEF TRIM28 HAND2 TAF5L ID4 YY2 CHD1 PKNOX1 BRDT ZNF454 ELF4 FOXF2 JARID2 KAT6A DIDO1 CBX2 MDFIC SUPT16H SETDB1 ZNF43 TBX18 EZH2 RNF4 FOXM1 CREB3L3 FOXK2 FOXK1 PHB2 ZNF33A TAF7 GTF2E1 ELF5 PAX1 ZNF549 TRIM24 ATF5 ZNF358 ZNF337 ARID3A RLIM BAZ1A ETS2 PIR KAT6B ELOB CREB5 ZNF695 SERTAD2 E2F8 ZSCAN16 LMO2 RERE RIPPLY3 E2F6 KLF5 ZNF852 DLX3 KAT2A KDM3A EGR2 RFX3 GTF2H5 ZNF250 TIAM1 MXI1 SMARCA2 CITED2 PIAS4 HLF VSX1 NR2F1 ZFHX2 ZNF274 NPAS2 HOXA4 PPARGC1A ZNF93 FOXO1 ZNF560 GCM2 ARID3B HNF4G FOXN1 FIGLA MNDA PHF8 ZNF160 PLAGL1 SEC16B CITED1 CTDSP1 INSM1 TBL1Y RUVBL2 SRF HEY1 HOXA5 DLX2 CNOT8 KAT2B TLE4 IRX6 CREG1 KLF12 POU4F2 ZNF23 ZNF442 ZBTB43

Column: 1752-0509-5-35-S2.XLS-Dataset-Unnamed_2
Genes (1364): GFRA1 B3GNT7 LYPD3 SERPINI2 MMP10 MMRN1 ORM2 ADAMTS2 MATN2 THPO LSM14B TNFRSF25 ADAMTS14 LGI2 NOTCH2 APLN CD200R1 CD300A DEFB105A BMP15 SCGB3A2 COL3A1 TREM2 NOTCH1 IL21 HBEGF EGFR DEFB126 CFHR2 PCDHA1 ATG4D TCP11 FXYD3 IL37 KLK9 RASSF4 ADAMTSL1 ANGPT1 SERPINA3 GALC CPVL THBS2 FAM20B COPA COCH SH3BP1 CD40 FGF4 CELA2B PMEL DCD CST2 NUDT14 FGF23 TCN1 FAM3B SEMA6A DKK2 NUDT9 OXT LACRT LAMA5 CCL24 PRH1 KAZALD1 SLIT1 APOA2 NOG NPY LAMB3 WNT8B EVC2 IL11 ADAM15 SIGLEC10 KITLG FGF20 BIRC6 CCL1 PDIA4 LRP6 PRSS2 LIF RARRES2 SREBF1 PCDH1 CPO ALCAM CCL21 SEMG2 SELENOP DMP1 SMR3B RLN3 TMED3 CD101 HCST CLEC14A QPCT PCDH10 C8B PLA2G3 LOX SELPLG HGFAC PLG TGOLN2 MIA VLDLR INSL3 WFDC11 CPA3 PTPRB CLCC1 INHBE TIMP4 OSCAR NRP1 INSL5 EFNA2 HFE GDF11 REN MMP20 ECM1 OS9 HAPLN1 PTHLH EDDM3A MRPS5 BGN CLEC3B HP LILRA1 ENG DDRGK1 SERPINE2 MMP3 CCL26 CD84 EMCN SFRP5 GAL SIGMAR1 PRELP CFP S100A7 COP1 ATRN IL36RN LMAN1L F11R TNFRSF6B CD8A LECT2 LTBR ASIP CREB3L1 FGL1 CFHR3 UGT1A10 SPINK7 CFH INHBC LRG1 CLEC11A MGAT1 LNX1 GHRH ECM2 TPSAB1 SLAMF1 GRN TRAT1 ADAMTS15 CHI3L1 AOC3 SLPI DEFB124 F11 SCGB2A1 KIR2DL2 SCRG1 CD55 ECRG4 GYPA PPY TRB ANTXR2 LY6G5B ROR1 LGALS7 EDA CTRL KLK3 IL18BP ANGPTL2 HHLA2 SNAPC4 ERBB4 LBP CNPY3 NPTX2 RARRES1 ACRV1 VEGFB LEFTY1 GDF9 PLTP FCN2 CD5L DEFA5 IL6ST LAMA1 UCN2 TGFB1 APOE CTSG PRG3 OAF COMP APOC3 NPFF LGI4 MASP2 HPR SERPINA6 LOXL1 SLAMF7 CCL28 CKLF MATN3 DEFB127 GZMB PAPPA PLA2G2A CXCL3 ADAMTS12 ADPGK LRTM1 RECK PARM1 CRP EMILIN1 BTC HCRT PI15 MMP12 C6 EXOC7 COL16A1 SEMA3C FGF22 KISS1 MFAP3 IL9R COL9A1 IFNW1 PELP1 FDCSP ITGBL1 C2 SMR3A PBXIP1 SECTM1 OBP2A CD99L2 CLC OTOS C1QTNF1 RNASE4 C4A COL4A1 PROS1 COL5A2 TGFBI SHBG SOSTDC1 C1QA BPIFB1 MANF TNFSF14 ADAM33 IL16 SLC9D1 SCAPER TNFRSF11B SELE AGR2 COL9A3 EDN3 IL1RN CXCL9 CST5 BPIFB4 NTN4 WFDC13 NMB COL4A5 LRP2 CCL25 OGN BMP4 TFF3 ST6GALNAC5 KIR2DS4 SCUBE3 TF SCT PIGR GDF5 CDSN LAMA2 PCDHA6 TIMP3 CCL19 STAB1 PSAP PCSK6 IL9 FGFBP1 CD1D FCAMR KLK14 MST1 NCR3 STATH LAMC2 GGT5 STC2 APOC1 MMP26 CLUL1 FBN1 LGALS3BP GFRA4 PCSK2 LILRA2 TGFB2 PF4 CXCL13 GPX7 LTA EPHA8 FAM3C HYAL2 BDNF HMCN1 HTRA3 WNT10B SERPINA5 FGFR3 WFDC6 PYY IFNA8 HRG BOLA1 ADAMDEC1 CXCL12 FKTN MGP EPDR1 STC1 MFAP5 KDSR KLK7 IGFALS EPHA4 P3H1 DEFB119 SFTPD SCGB3A1 TIMP2 RLN1 MUC2 PSG9 FBLN2 ERBB3 MMRN2 CPN2 KERA C8G CRISP3 SCARF1 SFRP4 DEFB104A DNAJA3 FGF19 ERP29 LCN1 MMP19 PNLIPRP1 KLK4 SEMA4B SCGB1C1 CCL8 PSPN FCRL3 DNAJB9 A1BG TFF2 NAMPT POMC IL13RA1 ANGPT4 NPTXR APOA5 CFD MMP16 SPOCK3 HLA-DRA VPREB3 SEMA3E AGT MYOC IL17RC C5 WFDC10A AQP12A AZU1 AMELY MSMB GH2 OLFM3 ADM CHRDL1 CTSS LY6G6D PDGFB PRSS1 EDDM3B RNASE2 TECTB FN1 FCRLA SFTPA1 MRPS22 ADAMTS17 CCL4 TNC AHSG CD248 OVGP1 IL24 ITGB4 RNASE1 IL7 CD40LG GIP IL7R LMTK2 MLN WIF1 MBL2 CD300LG TMPO DLL3 SERPINC1 ALB NPR3 F12 LYNX1 SCGB2A2 AREG PLOD3 PSG2 FGF5 PTPRN PGC LHB CCDC3 ADAMTS10 NELL1 IFNB1 NUCB2 DKK3 CSF2 SERPINI1 RBM3 CHI3L2 RELN OMD ENPP4 EPPIN PSG1 ERLEC1 CCN4 OLFML3 LAMC3 DEFB123 PNLIPRP2 PROC DCT SLITRK4 ADAMTS18 CD300E PRG2 CTSW GADD45GIP1 MUC5B PDIA3 FGB IL17A CSF1 NXPH3 GP1BA VSTM4 BPIFB3 SOD3 IL36B FAS NPVF GP9 CCL2 ORM1 CST4 IL20 BPIFB2 GDF3 MASP1 LIPA WNT6 GPX6 SPARC WFDC12 SELENOM EFEMP2 TFPI REG1A RNASE6 EPHA2 ISG15 FRZB GHRHR NPPB APOF APOA1 HSD11B1L CRB1 LTBP3 GPC2 AFP CYP51A1 EPX ADAMTS1 APOB PRDX6 CDC42EP1 SEMA6D IGFBP4 SCPEP1 FCRL1 C1QTNF4 WFDC3 IGF1 INHBB PLAT VNN1 AOAH FGFR1 FOLR2 LOXL2 PZP BMP3 GPX5 SPOCK1 COL4A3 NCAN KLK5 RTN4R WNT3A IL1R1 WFDC9 SUCO COL6A1 TAC4 CHRD EDIL3 COLEC10 NPPC BPIFA2 IFI6 GRP ITLN1 IL38 PILRA LY6G6C IL15 MMP28 FKBP2 TNFSF13 THY1 TCN2 AGRP LRRC25 DPT B4GALT4 P3H3 CA6 LAMA3 FXYD1 ELANE TOR2A RNPEP DEAF1 SLAMF9 WFIKKN1 IGFBP7 CHIA LAMC1 TAC1 TTC13 NXPH2 VWF SST IL22 F5 FCAR CREG1 SPARCL1 CSN3 ASPN SPINK2 COL26A1 FGFR2 CD58 LRRC15 GPHA2 CHIT1 PSORS1C2 CCL11 CD44 THSD1 ESM1 PTPRC ITGB5 CRELD1 SPINK1 CLEC4M NID2 LYZ BMP10 DEFB125 EPO IFNLR1 TMEM59 COL18A1 DSPP CHST13 EFNA4 CPXM1 FBN2 KLK15 SPAG9 DNER F10 MMP13 IGFBP1 FETUB LNPEP LILRA4 GSN CNMD PCSK1 NPTX1 IFNA6 SDHAF4 EXTL2 LEAP2 DPM3 GUSB CGA FGF21 CSN1S1 SPINT1 NFKBID CFHR4 EPCIP BPIFA1 IL36G PNKD CST7 PRR4 PRSS27 IL18 WNT2B NTF3 APOM TNXB ENOX2 IFNA4 ADGRA2 SMAD1 TNFRSF1A NTNG2 GM2A LAMA4 IL17C KCNN3 IGF2 OTOR LCN2 CX3CL1 CST3 MPL RDH13 AMBN COL4A6 REG4 OSMR MFGE8 IGFBP5 CST6 CRLF1 VEGFA CXCL2 FCN1 CA11 PIGT CD1C PCSK1N WFDC5 PODXL CCN6 IL12A LRPAP1 LAD1 CCN2 IGSF3 PLA2G2F TFAM CTRC TNFRSF18 KLK11 NTN1 APOH POFUT1 CCL15 RNASE11 SERPINA7 C1QTNF3 PRB4 TOR1B PRSS3 PRB1 PRSS23 NPPA PTPRS C4BPB SCG2 IL26 IL13 COL6A3 FGF6 CPN1 ASTN1 SHISA5 PLA2G12A KNG1 DHRS9 ADAMTS3 PSG5 IL36A IFNA13 MMS19 FKBP10 IL17RB COL2A1 CCL5 IL11RA MFRP MFAP4 XCL1 GALNT10 NBL1 BGLAP FAM3D GC CFHR1 C1QTNF2 C1S SELENON TMPRSS11E MEGF6 DCN CST1 COL11A2 C8A DKK4 PLA2G7 SLIT2 CRIM1 SERPINA4 F2 PROK2 PRB3 ADAMTS4 ST6GAL1 POGLUT1 SCGB1D2 ADAMTS5 FGF8 TFRC EDEM2 IL4R PLOD2 NOTCH4 GDNF SRPX KLK1 LY86 PI3 TFPI2 FCN3 TBX3 ITGA6 CHGA IL2 CD86 UCN CNTN5 ADAMTS6 LRRN3 INSL6 NTS CUBN MFAP1 COL21A1 FSTL3 FGF3 GABRA4 ART5 SAA4 MDGA1 CR2 KIAA0319 PROZ NPC2 B3GALT6 CTRB1 SOFU1 GPLD1 PLGLB1 NFE2L3 IFNA16 WNT9B LEP GDF15 LY6K ADAM23 TTR SPINK5 CCN1 MATN4 ANOS1 UTS2 VEGFC TRH PRSS8 DEFB129 LOXL4 PLAUR ANGPTL3 SFN SERPINF1 AMBP CXCL14 KIR2DL4 TREML1 PTPRF APOA4 POFUT2 WNT4 PAPPA2 EFEMP1 CARTPT FCRL5 PON3 BMP1 FMOD SOST PCDHA10 IFNA14 TMEM190 LAMB1 SEMA6C CLTRN AGER CXCL11 ZPBP2 PNLIP GPRC5C PTGDS IFNA2 IL3 EIF2AK3 IL5 SCGB1D1 EPHA3 PGLYRP2 CHGB CRISP2 OMG TMPRSS11D HEXA DHH NUCB1 SGSH ADAMTS9 PON1 FGF10 B3GNT3 SERPING1 IBSP TAC3 CSTL1 SFTPC POLDIP3 ENTPD5 FGA BMPR2 LOXL3 CCL20 WNT16 PRKCSH H6PD AMY2A SEMA3B TPSD1 KLK6 PLAU HPX COL8A1 TNFRSF8 GDF7 WFDC2 ADIPOQ EMID1 KLK13 IL12B CCL23 PCDH20 CSF3 WNT2 CPZ CRB3 CD177 COL5A1 HAPLN2 ERLIN2 PLA2G2D CALCB EBI3 TNF MERTK EREG EDN2 CXADR IL6 RHBDD2 NCR1 LPO GALNS CDCP1 ADAM12 UMOD IAPP HRC AMELX LRRC59 GNRH2 IFNG SPINK4 EDN1 CCK NTN3 EMILIN2 BPIFC PIGS SERPINB5 ERBB2 CXCL5 MUC20 WNT5B GALP CD8B RLN2 WFDC10B RNASE7 CACNG4 SHH FJX1 NXPH1 SAP30 HYAL1 HTN3 PAM APOC2 INS MUC1 INHA TSPEAR OSM CTSB LRRTM4 RETNLB ITIH2 COL1A1 VTN CD14 ENAM ADAM29 TM6SF1 LALBA PNOC BPIFB6 CCN5 CCL16 VIT CILP2 WNT3 RNASE8 LTF WFDC1 LGI3 DSCAM GPC6 CXCL1 CCL13 SPP2 KIRREL2 NAALADL1 RS1 PLA2G10 UCN3 CNTN1 C1R PVR F13A1 PF4V1 WNT10A PTGS2 GAL3ST2 GDF2 VPREB1 IL1RAP IL19 VEGFD CEACAM1 ADAMTS7 SCG3 SERPINA1 APOD PGF LAMB2 GNRH1 MFAP2 PCOLCE PDGFA DEFA6 BTN2A1 TTYH1 IL17B HAMP EPYC CXCL8 CLU KREMEN2 B3GALT1 ERAP1 SEMA3F MPO ANG IL33R PODN PGLYRP4 COL15A1 TNFRSF1B NDFIP1 DNASE1 GGH PI16 TG CAMP CLPS CMA1 THBS4 CD164 ANGPT2 LILRA3 NXPH4 B3GNT8 CASQ2 CPE LIPG CASQ1 CST8 CRH FGF18 FGL2 MRPL32 BTNL3 CCL3 DEFB1 COL9A2 NENF NRG1 RTBDN ELN FAM20A CTSL CPB1 CNTNAP3 SERPINB2 IGFBP6 GABBR1 FBLN5 AZGP1 P4HA1 IFNA5 IGSF9 VIP SEMG1 CST9L ASAH2 CORT RET COL19A1 HSPG2 TGFA SULF1 GOLM2 PRF1 LIPF OBP2B INHBA KLK8 DEFA4 GUCA2B FBLN1 P4HA2 ZP4 NELL2 CHST1 MAZ BTD PRL FLT3LG ASAH1 E2F3 NRTN TGFBR3 RBP4 SFTPB R3HDML CRTAP ADAMTS16 AVP MCU PTGS1 FOLR3 SUMF2 TXNDC12 CHAD WNT5A TFF1 COL5A3 IL17RD GP2 MESD CCL7 DEFB106A PLA2G5 OPTC ELMO3 ADRM1 IL15RA ACHE CCL22 INSL4 LY6H PGLYRP3 PTPRN2 WNT8A ADAMTS20 IDS SRPX2 SUN5 DEFB107A C1QB HYAL3 POFUT4 MMP7 B3GALT5 SERPINB3 ANGPTL4 HTN1 SEMA3D ALG5 CGREF1 MPIG6B FSHB COL1A2 F8 TIMP1 GAK COL6A2 KLK10 SERPINF2 PPBP LIPC ADAM28 IL25 FSTL1 IL17F DAG1 CELA1 FGFBP3 CLMP TNFRSF4 BMP6 SCG5 VCAN SPACA3 PIP HLA-DQA2 LPA TMPRSS6 WFDC8 IZUMO4 ICAM4 IGFBP2 NECTIN1 GALNT6 RNASET2 IL10 ESAM WNT7B CFHR5 IL6R PODXL2 CETP GOLM1 SIGLEC6 NTF4 MMP1 FXN HTRA1 PLA2G12B CXCL10 LY75 SERPINA10 IGFBP3 B3GNT6 DEFB118 FGF7 TMED4 MYDGF CTSF LUM COG3 ZG16 LST1 PCSK5 GP6 PRSS12 FGFRL1 IL17RE GNPTG MEPE CSF3R CLCA1 TUFT1 MATN1 NYX CCL18 WNT7A NPTN NT5E CALHM4 TNFSF11 SCGB1A1 CALU GPA33 CALCA TNFSF12 PLA2G2E PENK RNASE3 ITGB2 ADAMTS19 FGF9 RETN SERPIND1 KIR2DS2 GUCA2A SDC1 CCL17 TMPRSS2 IL22RA2 DKK1 AFM SPP1 SPOCK2 CNPY2 TEX264 PROK1 TGFB3 SEMA3A OLFM2 GREM1 B2M TREH OPRPN CSH1 IL4 LIFR UBXN8 EFNB1 APOC4 SAA1 FGF17 PTX3 KAT8 ST8SIA2 FST CADM3 FZD4 LGI1 LTBP1 APCS COL7A1 SPON1 CNTNAP5 MDK FAM3A NMU ADAMTS8 CELA2A CXCL6 REG1B GPX3 PLA2G1B WNT9A SPAG11B DNASE2 PCOLCE2 CTSH PDGFRL CTSV SMPDL3B APOL1 TNFSF13B SDF2 LY96 WNT11 WNT1 MDFIC ALPI CSN2 IHH PDYN ST3GAL3 CTF1
